Paper: PMC8560698
Gene lists read by software from the paper's tables and supplementary files (Rummagene). Names were converted to human gene symbols, whatever the organism studied; row order is not kept.

Column: Table5.XLSX-diff_peak-geneName
Caption: Click here for additional data file
Genes (1078): A1BG, AAMP, ABHD6, ABLIM1, ACADSB, ACBD4, ACER1, ACP2, ACSL4, ACVR1B, ADAM33, ADAMTS6, ADAMTSL5, ADCK5, ADCY3, ADGRV1, ADORA2B, ADSS2, AGAP3, AGFG2, AGPS, AGRN, AIF1L, AIFM1, AJUBA, AKAP3, AKAP6, AKAP8L, AKAP9, AKTIP, ALDH16A1, ALDH1L2, ALDH2, ALDH3A2, ALK, ALKBH6, AMBRA1, AMD1, AMOTL1, ANKAR, ANKRD1, ANKRD13D, ANKRD46, ANKS3, ANKS6, ANXA13, AOC1, AP1G2, AP3M2, APPBP2, AR, ARB2A, ARFGEF2, ARGLU1, ARHGAP4, ARID4A, ARL10, ARL14EP, ARMCX5, ARPC4, ARTN, ASAP1, ASAP3, ASB8, ASF1B, ASPM, ASTE1, ATL2, ATP10D, ATP1A1, ATP9A, ATPSCKMT, ATRX, BACH2, BAG4, BAK1, BARX2, BCAS1, BCL11A, BCL7A, BCL9L, BCLAF3, BCOR, BCORL1, BFAR, BFSP1, BHLHE41, BICD2, BICDL2, BIRC5, BLTP1, BLZF1, BMP6, BOD1L1, BRAF, BRCA2, BRD10, BRMS1L, BRPF3, BSCL2, BTBD2, C18orf54, C1QC, C1RL, C1orf174, C1orf74, C9orf72, C9orf85, CA11, CA14, CABIN1, CAGE1, CALD1, CALHM2, CAMK2A, CAMTA2, CANX, CAPN15, CAPRIN2, CAPZA1, CBFA2T3, CBR3, CBX7, CCDC112, CCDC198, CCDC50, CCDC87, CCN2, CCN5, CCNB3, CCPG1, CD274, CD300LB, CDC20, CDC37L1, CDC42SE1, CDC5L, CDC73, CDHR4, CDHR5, CDIP1, CDK5RAP3, CDKN1B, CDKN2B, CDON, CDT1, CEBPZ, CEP290, CEP63, CEP68, CEP83, CETN3, CFAP276, CFAP418, CFAP65, CFL1, CFL2, CGNL1, CH25H, CHD2, CHD6, CHD7, CHFR, CHRNA9, CHST2, CHUK, CKAP2L, CLDN15, CLDN20, CLDND1, CLIP1, CLNS1A, CLSTN3, CLVS1, CNNM2, CNOT11, CNOT2, CNOT3, CNOT9, CNTLN, COA7, COASY, COBLL1, COIL, COPG2, COPS5, COQ8A, COQ8B, COX7A1, CPAP, CPLANE1, CPLX1, CPNE8, CRAMP1, CRB2, CREB3L2, CRYBG3, CSK, CST6, CTIF, CTNNBIP1, CTSA, CTSH, CTSV, CTU2, CUX2, CWF19L1, CXCR5, CXorf38, CYP2U1, D2HGDH, DAPK2, DAXX, DCAF15, DCHS1, DCLK1, DCLRE1C, DCUN1D2, DDX20, DDX39B, DDX50, DDX59, DENND2D, DENND6B, DHX16, DKKL1, DLC1, DLEC1, DLG1, DMPK, DMTF1, DNAAF4, DNAH11, DNAH17, DNAH3, DNAH5, DNAJC9, DNMT3A, DNPH1, DPH2, DRC10, DROSHA, DSEL, DST, DTYMK, DUSP11, DUSP16, DUSP28, DUSP4, DYDC1, DYRK2, E2F8, E4F1, EBPL, ECSIT, EFCAB5, EGR1, EHBP1, EHD3, EIF2AK1, EIF3J, EIF3K, EIF4ENIF1, ELANE, ELMOD2, ELOB, EME1, EME2, EMILIN2, EMP3, ENDOG, ENDOV, ENKUR, ENOSF1, ENPP5, EPB41, EPC1, EPN3, EPS15L1, ERC1, ESRRB, ETV7, EVA1C, EVPL, EXOC2, EXOC4, EZH2, FAAH, FAM124A, FAM163A, FAM168A, FAM216A, FAM219A, FAM221B, FAM227B, FAM32A, FAM53A, FASTKD4, FAT2, FBL, FBRS, FBXL12, FBXL2, FBXL4, FBXO10, FBXO5, FCF1, FGD4, FGD6, FIBCD1, FLT3LG, FLVCR1, FMN1, FMNL3, FMO5, FNBP1L, FNDC3A, FNIP1, FOSB, FOSL1, FOXJ1, FOXM1, FOXO4, FOXS1, FRK, FRMD1, FRMD4A, FUCA1, FYRD1, FZD5, FZD9, G2E3, G6PC3, G6PD, GABBR1, GADD45A, GADD45B, GAL3ST3, GALC, GANAB, GAS1, GAS6, GATA2, GBF1, GCC2, GCH1, GCHFR, GCLM, GCM1, GFUS, GGH, GHDC, GID8, GIGYF2, GINS2, GINS4, GJA10, GJC1, GLIPR1, GLIPR2, GLRX3, GLS, GNAI2, GNAQ, GNE, GNG13, GOLGA4, GOLGB1, GOLIM4, GORAB, GPATCH11, GPATCH2, GPATCH2L, GPR162, GPR20, GPR4, GPR75, GPX2, GPX8, GRIK5, GRIN2A, GRK3, GRM2, GSPT2, GTF3A, HAUS1, HBS1L, HCN2, HDAC10, HDDC2, HDLBP, HEG1, HELLS, HENMT1, HERC2, HERC4, HGH1, HHIPL2, HIPK1, HKDC1, HLTF, HMCN1, HMGN2, HMX3, HNRNPM, HOXA11, HOXA5, HOXB2, HOXB3, HOXB6, HOXD13, HPS3, HSF1, HSPA13, HSPBP1, HYCC2, IAH1, IDH3G, IFFO1, IFT38, IFT57, IGDCC4, IGFBP5, IKBIP, IKBKB, IKBKG, IL10RB, IL2RA, IL33R, INKA2, INPP4A, INTS2, INTS9, IQCC, IQGAP1, IQSEC2, IRF5, IRS2, ITGA10, ITGA9, ITPRIPL2, ITSN2, IWS1, JAK3, JAM2, JARID2, JMJD1C, JMY, JRKL, JSRP1, KATNIP, KCNG1, KCNMB4, KCTD17, KCTD5, KDM5B, KEAP1, KIAA1143, KIAA1549, KIF11, KIF3A, KIF7, KIFC1, KLC3, KLF12, KLHDC2, KLHL17, KLHL2, KLHL23, KPNA5, KPNA6, LANCL2, LARP6, LAS1L, LAT2, LBH, LCA5, LCA5L, LCAT, LEMD3, LGALS1, LIF, LIPA, LMNB1, LMO7, LMOD1, LMTK1, LMTK2, LRFN1, LRIG2, LRRC20, LRRC4B, LRRC4C, LRRC61, MAB21L3, MAMLD1, MAP2K5, MAP3K14, MAP7, MAPK11, MAPK14, MAPK7, MAPKAP1, MAPKAPK2, MAPKAPK5, MBD1, MBD6, MCTP2, ME1, MECOM, MED16, MEF2D, METTL18, METTL27, METTL6, MEX3B, MFSD2A, MGA, MICU1, MIDEAS, MIF, MIGA1, MINDY2, MIOS, MIS12, MIS18BP1, MLF2, MLH1, MLH3, MLLT10, MLST8, MLYCD, MOB4, MORC2, MORC3, MORN2, MPG, MPHOSPH10, MPHOSPH8, MPHOSPH9, MPL, MPND, MPP2, MR1, MRPL19, MRPL2, MRPL58, MSANTD2, MSH2, MSL2, MTCP1, MTERF3, MTFMT, MTG2, MTHFSD, MTSS2, MTUS1, MUS81, MVB12B, MXD1, MYL9, MYO19, MYOF, N4BP2, NAA20, NACAD, NADSYN1, NAP1L4, NAPB, NAPRT, NAT10, NAT9, NCAPG, NCKAP5L, NCOR1, NCS1, NDC80, NDUFA9, NDUFB7, NDUFS4, NDUFS6, NEDD8, NEIL2, NEK1, NEURL2, NEXN, NHSL1, NHSL2, NIPAL1, NIPAL3, NIPBL, NME6, NMT2, NOD2, NOL10, NOL4L, NPLOC4, NR1H4, NRAP, NRP1, NSMCE1, NUAK1, NYAP1, ODAD4, OGFOD3, OPTN, ORAI2, ORC4, OSR2, OVCA2, OXCT1, OXR1, P2RX2, P2RX6, P3H1, PABPC1, PABPN1, PACS1, PAIP2B, PAK4, PALM2AKAP2, PAMR1, PANK2, PANX1, PAPOLG, PARP3, PARP9, PATZ1, PAX6, PBLD, PBX1, PBX4, PCDH18, PCDH9, PCDHB6, PCDHGC4, PCF11, PCIF1, PCM1, PCNP, PCNX1, PDCD4, PDCL3, PDE6C, PDIA6, PDZD2, PEF1, PER2, PEX14, PFKFB3, PGAP2, PGC, PGGHG, PGRMC2, PHF14, PHF20L1, PHF3, PIGB, PIK3R4, PIK3R5, PINK1, PIP4K2A, PIP4K2B, PIP5K1A, PISD, PJVK, PKP4, PLA2G6, PLCE1, PLD3, PLEKHS1, PMEPA1, PMM1, PNPLA1, PNRC1, POFUT2, POLD1, POLG, POLN, POLR1G, POMK, POP1, PPARD, PPCS, PPEF1, PPFIA3, PPFIA4, PPIG, PPIP5K2, PPP1R21, PPP2R2A, PPP6R3, PQBP1, PRDM1, PRDM11, PRF1, PRKAR1B, PRMT3, PRMT6, PRMT9, PRPF31, PRPF40A, PSMB10, PSRC1, PTGR1, PTK6, PTPN22, PTPN3, PTPN4, PUM3, PURB, PUS1, PUS3, PUSL1, PWWP3B, QKI, QTMAN, RAB11FIP2, RAB11FIP4, RAB14, RAB27A, RAB40B, RAD54L2, RAPGEF3, RAPGEFL1, RASD1, RASSF7, RB1, RBFOX2, RBM19, RBM28, RBMS1, RCC1L, RDH14, RECQL, RECQL5, RERE, RESF1, REST, REXO4, RGL1, RGS8, RING1, RIPOR3, RMDN3, RMP64, RNASEH2A, RNF115, RNF121, RNF13, RNF149, RNF20, RNF39, ROCK1, RPF2, RPGRIP1L, RPL7L1, RPP30, RPS2, RSF1, RUNX3, RUVBL2, RWDD2A, RXRA, S100A1, S100A11, S100A13, SACK1A, SACK1B, SACK1G, SAFB, SAFB2, SART1, SAXO2, SCAMP4, SCARF1, SCP2D1, SDCCAG8, SEC22A, SEC24A, SEC63, SEMA6A, SEPTIN9, SERPINF2, SETDB2, SF3B2, SFMBT1, SFPQ, SFR1, SFT2D2, SFXN4, SGCE, SGK3, SGSH, SGSM2, SH2D2A, SH3BP5, SH3D19, SH3GLB1, SHPRH, SHROOM2, SIRAL2, SIRT6, SIX5, SKA3, SKAP1, SLC16A11, SLC1A4, SLC22A15, SLC24A1, SLC29A1, SLC2A12, SLC2A13, SLC33A2, SLC34A1, SLC35E2B, SLC38A9, SLC50A1, SLC5A10, SLC7A6, SLITRK6, SMAD1, SMAP2, SMARCA2, SMARCA5, SMARCC1, SMC2, SMG1, SMG9, SNRNP35, SNX19, SNX33, SNX9, SON, SORBS2, SOX10, SP6, SPAG8, SPATA17, SPATA24, SPATA7, SPECC1, SPIN3, SPMIP1, SPPL2A, SRSF4, SSTR2, STAG1, STARD7, STC2, STEEP1, STK38L, STK40, STKLD1, STON2, STX16, STXBP3, SULF2, SUPT6H, SURF2, SUV39H1, SV2A, SYNGR2, SYNRG, SYT17, TACSTD2, TADA3, TAF6, TAF6L, TAGAP, TANC2, TANK, TAOK3, TAPBPL, TARBP1, TATDN1, TAX1BP1, TBC1D22B, TBC1D31, TCEA3, TCF25, TCFL5, TENT4A, TENT4B, TET1, TFAP2A, TFCP2L1, TFPT, TFRC, THAP9, THEMIS2, THG1L, THUMPD2, TIA1, TIAM2, TIMM29, TINF2, TIPE2, TKTL2, TLCD5, TLE4, TM6SF1, TMC6, TMC7, TMC8, TMCC2, TMEM101, TMEM125, TMEM130, TMEM131, TMEM131L, TMEM144, TMEM150A, TMEM158, TMEM205, TMEM242, TMEM25, TMEM278, TMEM45B, TMEM52, TMEM53, TMEM63C, TMEM92, TMF1, TMIGD3, TNFAIP3, TNFRSF17, TNFRSF19, TNFRSF9, TNFSF9, TNIK, TNK2, TNPO2, TNS4, TOE1, TOX2, TP53BP2, TP53INP1, TPM2, TPR, TRAF4, TRAK1, TRAM1, TRANK1, TRAP1, TRAPPC3, TRAPPC6B, TRERF1, TRIB2, TRIM11, TRIM4, TRIM41, TRIP12, TRMT11, TRMT112, TRMT13, TRMT6, TRNAU1AP, TSHZ1, TSPO2, TSSC4, TTBK2, TTC28, TTC3, TTC31, TTC9, TTK, TUB, TUBB1, TUBGCP4, TUBGCP6, TULP2, TULP3, TWNK, TXNDC16, TXNRD2, UBA5, UBAC2, UBE2D1, UBE2D3, UBN2, UBXN2A, UBXN6, UGCG, ULK4, UNC13B, UNC93B1, UPF3A, UPF3B, UQCC6, UROC1, USP16, USP18, USP19, USP44, USP49, USP53, VANGL1, VANGL2, VAV2, VCAN, VDAC3, VEZF1, VPS13D, VPS37D, VPS51, VSIG10L, VWA5A, WASHC4, WBP1L, WBP4, WDCP, WDR35, WDR37, WDR54, WDR7, WFIKKN1, WFIKKN2, WIPF2, WNT11, WNT9A, XRCC1, YJU2, ZACN, ZBTB14, ZBTB17, ZBTB20, ZBTB25, ZBTB47, ZC3H12D, ZC3H13, ZC3H15, ZC3H18, ZCCHC18, ZDHHC1, ZDHHC15, ZFHX3, ZFP2, ZFP30, ZFP90, ZKSCAN4, ZKSCAN5, ZKSCAN8, ZNF135, ZNF140, ZNF148, ZNF182, ZNF197, ZNF205, ZNF207, ZNF24, ZNF250, ZNF281, ZNF282, ZNF283, ZNF316, ZNF318, ZNF322, ZNF331, ZNF335, ZNF367, ZNF394, ZNF444, ZNF454, ZNF514, ZNF532, ZNF570, ZNF576, ZNF577, ZNF581, ZNF614, ZNF7, ZNF76, ZNRD2, ZRANB3, ZSCAN2, ZSCAN26, ZYX

Column: fgene-12-689748.nxml--Gene_name
Caption: top 20 most significantly upregulated genes and downregulated genes in tables (10 of each; **Table 4**)  Top 10 upregulated and top 10 downregulated DEGs (CPB2 vs control)OLFM4CCL17HHATLGCPRICKLE2C3SLFN11ADORA2APCP4L1CCL22ZSCAN26ZFAND1ITGA1OCA2NAB2ZMAT2ANKRD61SPRY4EGR1MFAP3
Genes (20): ADORA2A, ANKRD61, C3, CCL17, CCL22, EGR1, GC, HHATL, ITGA1, MFAP3, NAB2, OCA2, OLFM4, PCP4L1, PRICKLE2, SLFN11, SPRY4, ZFAND1, ZMAT2, ZSCAN26

Column: Table9.XLSX-Diff_peak_and_diff_expression-geneName
Caption: Click here for additional data file
Genes (135): ACER1, ADAM33, AGFG2, ANKRD1, ANXA13, ASAP3, ATPSCKMT, BACH2, BCAS1, BCL9L, BMP6, C1QC, CALD1, CAMK2A, CAPRIN2, CBFA2T3, CBR3, CBX7, CCDC112, CCDC87, CCN2, CD274, CDHR4, CHD7, CLNS1A, CLSTN3, COBLL1, COQ8A, CPAP, CST6, CXCR5, CXorf38, DNPH1, DUSP16, EGR1, ETV7, EVA1C, FAM163A, FAM168A, FAM221B, FAT2, FOSL1, FOXO4, FOXS1, FRK, FRMD1, FZD5, GADD45B, GCH1, GCM1, GOLGA4, GPATCH11, GPR20, GPR4, GPR75, GPX8, HGH1, HKDC1, HSPA13, IFT57, IGFBP5, IL2RA, IL33R, IRS2, ITGA9, JMY, KCTD17, KLF12, KLHL23, LBH, LCA5L, LCAT, LRRC4B, MAB21L3, MFSD2A, MPHOSPH10, MPP2, MTUS1, NAPRT, NEURL2, NIPAL1, NOD2, NRP1, NUAK1, P2RX2, PARP9, PCDH18, PDCD4, PLEKHS1, PPEF1, PPFIA4, PSMB10, PTGR1, PUM3, RAPGEFL1, RBFOX2, RGL1, RIPOR3, RNF39, SACK1B, SH3D19, SLC2A12, SLC33A2, SLC34A1, SLITRK6, SMAP2, SOX10, SP6, SSTR2, STKLD1, TACSTD2, THEMIS2, TMEM278, TNFRSF19, TRANK1, TRAPPC6B, TRIB2, TRIM4, TTC31, TUB, TUBB1, TXNDC16, UBE2D1, UBN2, USP18, VCAN, VEZF1, VSIG10L, WNT11, WNT9A, ZC3H12D, ZKSCAN8, ZNF182, ZNF76, ZSCAN26
